Source: Rummagene, which extracts columns of genes from supplementary tables. Genes are given as human symbols even where the study used another organism, and not in the table's order.

Genes (1009): FBN3, SERPINB2, TNFSF13, ANXA7, FGF20, HAPLN3, LAMB4, PCOLCE, PRL, TSKU, WNT4, EGFL8, SEMA3C, BMP5, TECTA, COL3A1, PLXNA2, INHBA, MUC16, LGALS16, ADAM23, SERPINA11, PLOD2, CST3, IL16, THPO, SERPINE2, PF4V1, FNDC8, COL6A6, COL17A1, ADAMTS17, C1QTNF1, LAMA4, CST4, COLEC11, MATN3, ADAMTS9, CSH2, IL36RN, CTSC, FGF1, MMP9, WFIKKN1, F7, MATN1, SERPINA4, A2ML1, GDF3, FGF6, P3H1, NRG1, MMP25, WNT11, PRG4, SERPINA12, IFNA10, AGT, CST11, COL13A1, MUC15, SRPX, TGM5, WNT5B, FGA, LUM, SLIT2, ADAMTSL3, TNR, NDNF, WNT1, WNT10B, ABI3BP, COL1A2, LGALS8, GLDN, NID1, GDF10, VWDE, CCL18, OIT3, VWA1, INSL6, FGG, CRLF1, VWA5B2, NODAL, CPAMD8, IGFBP1, COL10A1, CDCP2, ADAMTS3, CXCL9, PXDN, INTS14, PDGFA, MMP1, WNT5A, ANGPTL7, ANGPT1, REG1B, MMP17, WNT9B, XCL2, PZP, ITIH5, CXCL13, LGI4, CCN4, COL4A3, MASP2, HMCN2, SERPINB1, LGI3, SERPINB10, SFRP1, SEMA3F, FNDC1, RSPO3, PODN, ASPN, COLEC12, ADAMTS20, MFAP3, IGF2, ADAMTSL1, WFIKKN2, ITLN2, CLEC4F, CTSA, LTBP3, CLEC1B, FGF14, TNFSF14, HYAL2, LGI2, COL4A2, TMPRSS15, CCN1, PF4, PLG, P4HA2, FGF9, COCH, MEP1B, REG4, EMILIN1, SERPINF2, SLIT1, CLEC7A, WNT9A, SPARC, BMP4, MMP8, HRNR, TNFSF10, SPP1, EMCN, SEMA6A, C1QL1, ANXA1, CST7, ANXA9, SPON2, CLEC12B, TLL1, SEMA4G, IL17B, TNFSF8, MUC7, MEGF6, MFAP5, ITIH3, BMP8A, OPTC, CST8, CTSL, TGFB1, EGLN2, NTF4, MEP1A, THBS1, BTC, MMP24, DHH, LIF, FGL1, CCL27, GDF5, IL15, ANXA4, WNT16, CRIM1, MEPE, MFAP4, KERA, PAPPA2, CFC1, INS, TNFSF11, LGALS14, CTSO, TGFB3, WNT7B, TGFA, CD109, S100A7A, BCAN, CILP2, CCL26, CLEC4D, SERPINA7, RSPO2, COL8A1, CCL13, SEMA4F, IL26, C1QL2, ANXA8L1, PLXNB3, F10, MMP27, PLOD3, C1QTNF8, ELN, CBLN4, SPON1, IL10, EGF, MMP13, INHBB, COL11A1, FCN2, CCL8, S100Z, NRTN, LGALS12, ADAM8, SEMA7A, GDF2, SEMA4D, CLEC19A, ADAMTSL2, PAMR1, TGM3, INHA, NPNT, TIMP1, MFAP2, NCAN, FRAS1, PRSS1, ANXA13, ADAM7, CCN5, CTSW, CXCL2, REG3G, IGFBP6, SULF2, CCL7, SVEP1, S100A8, CXCL5, CTSF, XCL1, EYS, CST6, VEGFA, P4HTM, FGL2, CCL28, PXDNL, SERPINH1, ZPLD1, TGFBI, MUC3A, S100A7, S100A5, HYAL1, ZP2, COL20A1, COL12A1, CELA3B, FRZB, ADAMTS15, FGF17, COL2A1, SFRP4, SCUBE1, HPX, OGN, ADIPOQ, CSPG5, COL6A2, COL23A1, LOXL4, S100A14, SERPINB9, ECM2, LGALS1, NRG4, FBN1, MUC17, FGF3, ITIH6, SERPIND1, GDF9, PRELP, IGFBP4, ZFP91, PLXDC2, CBLN2, LGALS9C, TIMP3, ADAMTS19, LTB, VTN, ADAM15, HBEGF, TNFSF9, TCHHL1, THSD4, S100A6, LTBP4, INHBE, PLAU, SERPINB7, CSF2, ADAM12, SEMA5A, TNFSF13B, MUC13, GH1, S100A10, WIF1, FSTL3, CSTL1, PLXDC1, COL21A1, SERPINB8, KCP, IL22, SMOC2, TNFSF15, HMCN1, CRELD2, CLC, REG1A, CLEC5A, TGM4, WNT8B, ANXA2, MMP11, PPBP, KAZALD1, PGF, IL17D, BMP15, ADAMTS12, ANGPTL4, VWA5A, VWF, CCL2, CSTB, IL6, PDGFD, LPA, COL4A5, EPYC, TNF, NTF3, ELANE, IL18, ESM1, CRIPTO, SEMA3A, MMP12, FBLN7, PARM1, MSTN, TSPEAR, FSTL1, MMP3, MUC6, BGN, CCL15, A2M, CRELD1, CRISPLD2, CTSE, MFGE8, ITIH1, ANXA3, C1QTNF7, S100A12, C1QTNF4, RSPO4, CXCL6, SDC2, LMAN1, MXRA5, ADAM10, NTN4, CST2, HRG, ADAMTS2, COL25A1, IL36A, ADAM11, EPO, VWA5B1, SERPINB11, CLEC10A, MMRN2, SERPINB5, CILP, TGM6, FST, C17orf58, POSTN, NELL2, CLEC4C, SDC3, S100A2, MMP14, SERPINI1, IFNA8, IFNA4, VWA3B, FNDC7, TGM7, WNT2, CLEC2A, BMP6, IGFBP5, PLXNA1, OTOL1, CST5, ANXA10, SERPINA1, TNFAIP6, C1QTNF6, EFEMP1, SDC1, NYX, LOXL1, EMILIN3, NGF, LAMB1, IBSP, FGF11, HYAL4, PLOD1, COL19A1, LAMA2, SEMA3E, BMP2, IL12A, INSL3, CTSB, CHRDL2, ADAM30, P4HA1, TNC, CD209, ADAMDEC1, MMP2, CBLN3, FGF22, SFRP5, LAMA5, GPC6, MMP7, IL38, CX3CL1, DSPP, COL6A3, WNT6, CLEC4E, TGM1, CCL14, S100A13, HGF, CCL4, HCFC1, SERPINC1, VWC2, HAPLN2, MEGF8, TNN, PTN, MATN2, IFNB1, PLAT, THBS3, NGLY1, ANXA11, EGFLAM, IFNA5, CCL20, OPRPN, LEP, SERPINI2, LTA, BMP10, C1QB, COL9A1, PLXNA4, CCL11, ITLN1, VWA2, CST1, IL12B, FGFBP3, ANGPTL2, MGP, IL19, GPC2, F13B, CRISPLD1, ANOS1, ADAM22, GPC3, AEBP1, AGRN, ADAMTSL4, FN1, WNT8A, SEMA5B, ADAMTS10, CLEC2L, F13A1, CCL22, COL4A4, COL11A2, RPTN, COLQ, CTSH, LOXL2, F2, PCSK6, CFC1B, BMP1, SERPING1, LOX, IL17F, FGF10, S100A1, ADAMTS1, IFNA6, LMAN1L, LRG1, IL36B, CCL1, IFNG, SFTA2, PRSS3, MATN4, HAPLN4, IGFBP7, ELFN2, COL9A2, COL18A1, ADAM33, ZP3, IGFBP2, PLXND1, SERPINE3, SERPINB4, IL1B, CTSK, DCN, CCN6, FREM3, MMP28, TINAG, NTNG1, ZP1, ECM1, LGI1, FAM20A, COL4A1, TNFSF12, SMOC1, ADAMTS14, ADAMTS16, CCL17, SCUBE2, PRSS2, VEGFD, FGF23, CLEC4G, FGB, NTNG2, OMD, HSPG2, EDIL3, CELA1, CTSS, HHIP, INS-IGF2, FBN2, MEGF11, FGF13, CHRD, CXCL14, LGALS9B, SPOCK3, GDF7, CLEC1A, LTBP1, CXCL1, NRG3, GDF11, CLEC6A, LAMC1, SCUBE3, ADAMTS5, GPC4, MUC4, FGF2, ANGPTL6, PIK3IP1, MMP15, FAM20C, IFNA14, IL1RN, IL1A, COL22A1, P3H2, COL5A1, F12, CELA3A, ADAM28, SFRP2, CNTF, BRINP2, COL8A2, P3H3, IL36G, WNT2B, GDF6, CPN2, CTF1, COL1A1, IL17A, SEMA3B, CTSV, SPOCK1, PLXNB1, SBSPON, GAS6, IFNW1, GRIFIN, VWA7, C1QTNF5, ANGPT2, CLEC12A, PRG2, S100A4, AMBN, LAMC3, EGLN1, COL15A1, PDGFC, CLEC4A, ANGPT4, SFTPD, RSPO1, HPSE, CLEC18A, HTRA1, S100P, TCHH, S100A3, C1QL3, C1QL4, CXCL8, VEGFB, IL25, ANGPTL1, SLIT3, DMBT1, S100B, SEMA4B, ADAMTS6, COL28A1, ADAM21, LAMB3, MMP16, TNXB, SFTPA1, LEFTY2, CCL3, CELA2A, S100A11, ANXA5, IL4, CST9, MUC5AC, SEMA4A, KITLG, FBLN1, SEMA4C, ITIH2, MMP19, ADAMTS4, EREG, GDF1, ELSPBP1, CSF1, POMZP3, GREM1, SNED1, SEMA6C, LGALS9, IL11, SHH, SERPINA9, VWA3A, IL37, PDGFB, MMP10, SERPINF1, FREM2, PRSS12, CRLF3, OVGP1, PCOLCE2, AREG, IL13, FBLN2, NRG2, OSM, ISM2, PODNL1, CSTA, EGFL6, NID2, PI3, INTS6L, CXCL10, FGF19, CSH1, BGLAP, CLEC17A, CRHBP, ADAM17, ARTN, CRNN, FGF16, FAM20B, COL6A1, CCL21, SFTPC, CTHRC1, MUC2, PLXNC1, GPC1, MBL2, TIMP4, EGFL7, SERPINA5, IL2, OTOG, MMRN1, SERPINB12, LGALS3, SRGN, FLT3LG, SEMA6B, MEGF10, HYAL3, IL5, SLPI, SFTPB, ADAM20, FGF7, ADAMTS8, FGF12, MUC19, SULF1, COLEC10, IGFBP3, CCL25, IGSF10, ANGPTL5, COL9A3, LGALS4, IFNA2, CHADL, IL7, CSPG4, WNT7A, MFAP1, EDA, CLEC14A, C1QTNF3, OGFOD2, HMSD, INSL5, C1QA, MMP26, TECTB, LAMA1, CLEC18B, FREM1, AMBP, NTN3, CCL5, FGF21, CLEC2B, PLXNA3, TNFSF18, CXCL11, ANGPTL3, RELN, FMOD, SERPINB3, IFNE, CBLN1, ADAM2, HAPLN1, PLXNB2, CTSG, CHRDL1, IL34, CXCL3, CCL19, COL6A5, BMP3, GDNF, LGALS7, FLG, MUC1, SERPINA2, PCSK5, ADAM29, BMP7, MEGF9, MDK, SERPINA3, WNT10A, LEFTY1, GH2, CHAD, TGM2, SEMA6D, HTRA3, COL5A3, VWC2L, ADAMTS18, BSPH1, VEGFC, DMP1, INHBC, PSPN, EMID1, C1QC, CTSD, ADAM32, TINAGL1, COL7A1, S100A9, IMPG1, CCBE1, SEMA3D, PAPPA, ADAM18, SERPINB6, NELL1, ADAMTS13, ASTL, GDF15, CCL16, BMP8B, COL24A1, CLCF1, LAMC2, KY, GPC5, IFNK, CLEC11A, ST14, WNT3, COL5A2, CTSZ, SDC4, FCN1, FCN3, MMP20, IGF1, ADAMTS7, NTN5, TGFB2, CSF3, CXCL12, IL23A, IL20, ELFN1, CLEC18C, ZP4, LGALS2, LAMA3, FLG2, CCL23, IL24, FGFBP1, OGFOD1, TLL2, CELA2B, ANXA8, P4HA3, LAMB2, CLEC2D, BDNF, FBLN5, ADAM9, LGALS13, FGF8, COL26A1, WNT3A, EMILIN2, MUC20, TIMP2, DPT, HTRA4, EGLN3, EPGN, SPOCK2, IGFBPL1, TNFSF4, FGFBP2, THBS2, CCL24, CCL4L2, MST1, COL14A1, MUC5B, C1QTNF9B, EFEMP2, VIT, CLEC4M, MUC22, C1QTNF2, IL17C, HABP2, IMPG2, THBS4, FASLG, SERPINB13, PAPLN, SPARCL1, CLEC3B, ISM1, MASP1, LGALSL, MUC12, SPAM1, COMP, COL16A1, MMP23B, ADAMTSL5, TPO, EBI3, KNG1, CLEC9A, HCFC2, ACAN, COL27A1, FGF5, ADAM19, SERPINA10, HGFAC, IGFALS, SERPINA6, LTBP2, COL4A6, FGF18, CLEC3A, MMP21, CST9L, SEMA3G, FGF4, CCL3L3, LOXL3, IHH, ITIH4, IFNA13, IFNA1, C1QTNF9, BMPER, SFTPA2, IFNA7, VCAN, ANXA6, SRPX2, CCN2, HPSE2, AMH, MUCL1, S100A16, BRINP3, REG3A, MUC21, NTN1, VWCE, SERPINE1
Column: 41467_2021_24009_MOESM4_ESM.xlsx-Supplementary_Data_7-Unnamed_2; 41467_2021_24009_MOESM4_ESM.xlsx-Supplementary_Data_8-Unnamed_2
Caption: cell-adjacent ECM microenvironment evolves during HGSC progression and upon treatment, we characterized all known **1**  Supplementary Data 1-29

Genes (198): MMP16, ADAMTS1, MFAP4, CXCL12, CILP2, THPO, CRIPTO, ELFN2, AREG, SNED1, OMD, BMP2, COL4A3, PAMR1, ANGPTL7, GPC2, HYAL1, IL12B, CHRDL1, FBLN1, LEP, IL16, PODN, WNT2B, LIF, ANGPTL5, CCL8, MMP28, CCL20, MEP1A, HMCN2, CCN2, TINAGL1, MXRA5, LGALS12, SEMA3G, COL14A1, F10, CCL14, SERPINF1, EGFL8, HTRA4, COL16A1, TGFB3, ECM2, TCHH, GREM1, TNFSF9, SMOC1, ADAMTSL1, MMRN2, CST6, CSF3, XCL2, MUC1, SLIT3, SFRP1, FLT3LG, LAMA2, CCL13, CCL18, CLEC9A, IL6, MMP1, MGP, MMP11, CBLN4, EMID1, COL23A1, C1QTNF2, TNN, SERPING1, IGFBP4, ITIH3, SCUBE2, MMP10, C1QTNF9, SPARCL1, CCL4L2, IGF2, AMH, IGFBP6, ADIPOQ, ANGPTL1, SERPINB2, CXCL2, INS-IGF2, CRHBP, IGFBP5, LGI4, EMCN, NRG4, PRSS2, NTF3, GDF7, CHAD, CCL16, SEMA4A, TPO, CLEC3B, KY, MMP25, ANGPTL2, FREM1, TLL1, EGLN3, CTSD, MMP19, EPGN, TNFSF12, DPT, IL36G, KERA, ABI3BP, S100B, CCL24, CCL28, TNXB, CCL19, ELN, SEMA6A, VIT, COL22A1, ESM1, VEGFD, CCN1, S100A12, LGI3, CSPG4, EMILIN2, IGFBP2, ANGPTL4, CHRD, DCN, HBEGF, ADAMTSL4, ADAMTS4, CRISPLD2, CLEC1A, PRELP, CCL5, TNFSF8, C1QTNF7, TIMP4, CLEC4G, SRPX, CLEC14A, FGF7, BMP8B, FGF10, CTSS, PCOLCE2, NGF, CLEC4E, CCL4, SFRP4, SVEP1, OGN, AGT, IFNG, FGF2, CCL22, CCL21, CCL17, ASPN, ADAMTS20, IMPG2, FASLG, FBLN2, IL10, COL21A1, SFRP2, TIMP2, EYS, OSM, CTSG, CTSW, WNT10B, S100A7A, IL34, MMP13, GDF10, S100A2, SFTA2, PCSK5, CCL3, ADAMTS16, CST7, FGFBP2, CCL3L3, ANGPT4, LGALS7, PARM1, CCN5, ITIH5, WNT16, FGL2, MMRN1
Column: 41467_2021_24009_MOESM4_ESM.xlsx-Supplementary_Data_10-Unnamed_2
Caption: cell-adjacent ECM microenvironment evolves during HGSC progression and upon treatment, we characterized all known **1**  Supplementary Data 1-29

Genes (1003): MATN3, COL9A3, CFC1, HPSE2, S100A7, PI3, WNT10A, EGLN3, ANGPTL3, LGI1, CNTF, ANXA9, CTSB, ADAM15, MUC20, GPC4, EGF, HGFAC, NRG2, EFEMP2, ITIH2, NTN1, CD109, FGF1, DMP1, BGLAP, COL20A1, OGFOD2, CLEC17A, TMPRSS15, GPC1, GH2, PRG2, SERPINA2, CST4, MFAP1, ELN, COL23A1, ITIH1, EREG, VWCE, CBLN2, WNT2B, ADAM17, IL17C, ADAM22, WIF1, FGF19, COL15A1, AGT, COL24A1, IBSP, ANGPTL6, CST6, FGF18, C1QL1, COL13A1, COL1A1, CRISPLD2, ACAN, IL16, CCL26, S100A14, COL6A6, IL38, ADAM29, S100A10, IL4, CTF1, WNT8B, F12, REG1B, XCL1, BMP4, MASP2, PLXNB2, MGP, EGLN1, PLOD1, CST3, PLXNA2, IL13, OSM, SLIT3, PRELP, FNDC7, CLEC18B, EPO, PLXNC1, FGG, ANGPTL1, S100B, REG3A, CRNN, SEMA7A, TNN, SERPINA6, GDF2, SULF2, SERPINI1, TLL2, WFIKKN2, COL27A1, IFNA1, BCAN, LGALS13, TNFSF10, MEP1B, HRG, FSTL3, SEMA3B, IGSF10, LGI4, SDC4, IL17F, ADAM21, WNT2, COLQ, SEMA4B, HAPLN1, PRL, FAM20C, VEGFC, CSH2, WNT6, ADAM10, WFIKKN1, CLEC4F, BMP2, VWF, CST9L, ANGPTL5, GDNF, ANXA1, SNED1, S100A11, PLXDC1, MMP20, CST5, F13B, HTRA1, F10, TIMP3, ZP4, SERPINA7, S100A8, S100A9, COL8A1, CLEC6A, SERPINE2, PGF, CTSH, ADAMTS5, IFNB1, SPARC, ITLN1, WNT4, TNFSF18, IFNA5, ELFN2, FREM2, MUC16, ELANE, PIK3IP1, FBN1, CLEC2B, COL10A1, IL25, SERPINB12, SPOCK3, CCL4, C1QTNF3, FGF21, ADIPOQ, LGALS9, ESM1, GPC6, PAPPA2, MMP24, TIMP2, COL4A4, CCN5, CXCL2, AGRN, P3H2, LGALS4, FGF8, ADAMTS12, ADAMDEC1, FGF10, SEMA4D, SHH, CLEC2D, PAPPA, BRINP2, LTB, THSD4, TNR, CLEC12A, CCL2, CCL5, SRPX, EMID1, ANXA3, CSPG4, MFGE8, LRG1, MUC1, PXDNL, KY, IL17D, MEGF9, CTSS, SULF1, CTSG, CCBE1, ANXA6, FGF6, IL24, CRELD1, INTS14, SEMA4F, ANXA7, LPA, IGFBP7, WNT5A, CLEC2A, CTSV, LGALS3, F13A1, LAMB2, LAMA5, LAMC2, SFTPB, MSTN, IL15, GDF5, OPRPN, C1QB, ANGPTL2, SFRP1, NRG1, CELA1, ECM1, SEMA4G, IL10, MEGF11, TCHHL1, PLXNA4, INHBB, SERPINE1, THBS1, EFEMP1, MUC22, ANGPT1, KAZALD1, FRZB, PODN, IL1RN, MMP12, LMAN1L, MMRN2, PAPLN, ADAMTS19, LAMA4, WNT9B, MMP17, MATN1, CELA3A, INHA, CHAD, WNT1, COL12A1, COL5A3, FBLN5, VEGFA, MMP16, ZP1, FLG2, CCN6, HAPLN4, FBLN2, CXCL10, SERPINH1, FGF13, CLEC19A, IL36A, TNFSF9, HTRA3, HCFC1, FREM1, S100A16, MMP26, CILP2, SEMA3F, ADAM28, NRTN, CSTB, BDNF, VWC2, VWA2, SERPINF2, FN1, S100P, RSPO4, SEMA4C, SERPINB5, ANGPT2, CRLF1, TNFSF13B, PXDN, LGALS14, MMP28, SERPINA3, LAMA1, SCUBE1, INTS6L, REG3G, WNT3A, IMPG1, VWA3B, CHADL, COL6A1, WNT7A, C1QTNF4, IL12B, SERPINC1, CCL16, PLXNB1, CFC1B, CST8, COL22A1, WNT16, TGM4, PCOLCE, COL11A2, VTN, CCL8, EGFL6, SDC3, THBS2, ECM2, CSF2, VWA5A, CLEC4M, ASTL, CXCL5, HMCN2, THBS3, COL9A2, HRNR, GDF3, MMP15, PAMR1, COLEC12, ADAMTS20, EDIL3, MFAP3, CTSW, C1QL3, SFTPA1, ANGPT4, LAMA3, MUCL1, NRG4, P4HA3, TNXB, NID2, PCSK6, ADAM9, SFTPD, FGF14, SERPINA10, CXCL11, SERPINA4, FGA, CCL3L3, CCL7, GDF7, AREG, SPOCK1, CLC, IL17B, BMP5, PCSK5, SEMA5A, TGFBI, SERPINB13, MUC4, SMOC2, KCP, HCFC2, COL4A6, CCN2, SERPINA9, HHIP, NODAL, INSL6, IL36G, NTN3, MUC15, PLXNA1, KERA, BGN, TNFSF13, MUC12, NTN5, CXCL6, S100A5, CSPG5, COL1A2, IL11, FGB, P3H1, DMBT1, SFTPA2, SEMA3A, ADAMTS2, ITLN2, C1QL2, OTOL1, HYAL3, WNT3, FGL2, MEPE, IFNW1, NELL2, COL4A1, SMOC1, S100A6, ADAM12, PRSS1, ADAMTS10, IFNK, LGALS2, HYAL2, MUC13, CXCL12, WNT9A, MATN4, ANXA13, CPN2, CXCL14, XCL2, HBEGF, BMP7, CST7, SEMA3G, P4HA2, TNFSF12, CSTL1, SEMA6B, PDGFB, KNG1, CLEC3B, SERPINA5, SEMA6C, MFAP4, COL26A1, SERPINB4, MXRA5, LGI2, EMCN, FGF16, IGFBP5, FNDC1, LEP, MMP14, CELA2A, FGF4, CBLN4, GDF6, LTBP4, ADAM11, CRIM1, IL37, GLDN, C1QTNF8, PARM1, SERPINI2, MST1, OTOG, CCL1, IL1A, CRISPLD1, OIT3, C1QTNF1, CPAMD8, SRPX2, MEP1A, TGFA, IGFBP4, PCOLCE2, CDCP2, C1QTNF6, PLXNB3, S100A7A, DSPP, TLL1, MASP1, CXCL1, CST11, HABP2, COL17A1, CST9, CTSF, VEGFB, ADAM2, NGF, INS, IL12A, COMP, EMILIN3, COL5A2, CX3CL1, VWA1, NCAN, LGALS9C, ANXA10, MMP23B, HAPLN2, PZP, IFNA10, LGALSL, IL17A, GRIFIN, ELSPBP1, SFTA2, ADAMTS17, ADAMTSL2, ZP3, IGF1, SERPINA11, MMP25, CLEC4D, PODNL1, ZPLD1, CCL13, CTSZ, VCAN, MEGF6, SDC2, CSTA, ITIH5, SBSPON, TSKU, GPC2, BMP3, SERPIND1, GDF10, FGF5, MUC7, RPTN, AMBP, COL2A1, BMP8A, ANGPTL7, NGLY1, LGALS8, ANXA4, CCL23, GDF1, REG1A, TIMP1, SLIT1, SEMA3D, LTBP2, ADAM8, FREM3, THPO, TGM3, PLAU, PRSS3, FRAS1, PDGFA, ISM2, SEMA5B, TNFAIP6, SRGN, SERPINE3, NTF4, CTSO, CLEC12B, CCL14, CLEC7A, PRSS12, ZFP91, CLEC18A, LAMC1, VIT, MUC5AC, COL25A1, OMD, COLEC10, AEBP1, MMRN1, OGFOD1, VWA5B1, FGF22, CCL27, SLPI, IFNA13, REG4, CLEC4E, PSPN, SERPINB3, IL5, TGM2, FCN3, P4HA1, CTSE, SPARCL1, C1QC, IL2, IL23A, FLG, MEGF8, FGF3, EMILIN2, CLEC11A, IGFBP1, TPO, S100A2, FGL1, CLEC4A, FBN2, RELN, LTA, TNC, ANXA11, MMP19, PPBP, CCL11, GPC3, EGFL7, ELFN1, SCUBE2, COL11A1, MFAP2, LAMB1, SERPINA12, WNT8A, CSH1, TCHH, ANGPTL4, EPGN, ADAM19, SEMA3E, MBL2, SERPINB8, LTBP3, PRG4, IL26, PDGFD, CCL25, C1QA, NTNG1, GAS6, SERPINA1, VEGFD, CTSA, GPC5, EPYC, SEMA4A, ADAMTS15, SDC1, DPT, FMOD, ADAMTS18, SERPINB9, MMP11, CELA3B, CTSC, CCL17, LMAN1, IFNE, ADAMTSL5, TGM5, COL16A1, COL6A5, LAMB3, WNT7B, CD209, COL8A2, IL7, CLEC5A, NTF3, COL6A3, ITIH6, GDF9, HPSE, AMH, CCN1, BMPER, FGF2, CCL24, EMILIN1, IGFBP3, SERPINB7, SEMA6D, DCN, C1QTNF2, INHBA, CLEC1B, COL9A1, C1QL4, BMP1, VWA5B2, A2ML1, IL22, CXCL8, C1QTNF9B, ADAMTSL1, MMP1, ITIH4, IFNG, CRHBP, COL28A1, ASPN, ANXA5, IL20, INSL5, IHH, FGF20, ADAMTS4, WNT10B, SERPINB11, FCN1, CRELD2, CILP, PF4, ARTN, LIF, BRINP3, ANXA8L1, FGF7, TGFB1, S100Z, MMP10, TNF, LGALS1, ADAMTS9, VWA7, LOXL4, EBI3, BTC, ADAM33, CCL21, COL4A3, MATN2, ADAMTS3, LAMB4, SEMA6A, MUC6, ADAM20, SPAM1, LOXL3, CST2, EGFL8, COLEC11, IGFBP6, TINAG, RSPO2, HSPG2, SFTPC, CXCL3, OVGP1, THBS4, FGF11, PLAT, CCL4L2, VWA3A, SPP1, FGF23, PLXNA3, FBLN1, CSF3, CSF1, SFRP5, MUC19, CLCF1, TGFB3, CCL28, HPX, NTN4, P3H3, MMP2, ADAMTSL4, ADAM18, IFNA2, MUC3A, LUM, CLEC2L, SFRP4, SERPINB6, TINAGL1, HAPLN3, TGM1, COL14A1, CST1, IL1B, NID1, C1QTNF7, FASLG, MMP7, CRIPTO, S100A1, INHBC, LGALS9B, HYAL4, ADAMTS7, LGI3, FST, NPNT, ISM1, CXCL9, EDA, VWC2L, MUC21, CLEC3A, LOXL2, FGFBP1, POSTN, PRSS2, LGALS12, MMP13, TGM7, CLEC1A, SERPINB1, IGF2, CHRDL1, F2, PLXND1, CBLN1, LEFTY2, GDF15, COL21A1, LEFTY1, BMP8B, MMP9, SLIT2, ANOS1, ADAMTS14, PLOD2, ADAM23, ZP2, SPOCK2, CTSK, PLG, WNT11, IFNA7, CCL18, COL4A5, FGFBP3, IFNA6, SPON2, OGN, TNFSF8, CHRDL2, LAMA2, KITLG, COCH, F7, NTNG2, ADAMTS1, MUC17, TECTB, LOX, TNFSF14, ANXA8, CCL20, PTN, FGF17, CLEC18C, PLXDC2, P4HTM, GDF11, LOXL1, PLOD3, SFRP2, MDK, TNFSF11, INS-IGF2, PF4V1, HGF, NYX, C17orf58, ANXA2, FLT3LG, BMP15, TGFB2, SERPINB2, HMSD, IL19, FGFBP2, WNT5B, SERPINB10, CLEC4G, DHH, COL4A2, COL6A2, CCL19, COL3A1, S100A3, CTSD, COL5A1, IL36B, MFAP5, FGF9, MMP8, TNFSF4, CHRD, FNDC8, AMBN, COL19A1, CBLN3, TIMP4, SEMA3C, CTHRC1, ITIH3, HYAL1, ADAMTSL3, ADAM7, ABI3BP, SERPINF1, SERPING1, TSPEAR, ADAMTS13, C1QTNF5, ST14, C1QTNF9, CCN4, S100A13, LGALS7, S100A4, POMZP3, CLEC4C, CLEC10A, VWDE, CCL22, IGFALS, MMP21, TECTA, S100A12, ADAMTS8, ADAM30, FAM20A, IL6, FBN3, RSPO3, CLEC9A, IL36RN, INHBE, MUC2, FAM20B, FGF12, CELA2B, IGFBPL1, FBLN7, MMP27, ADAMTS6, CRLF3, NDNF, IL34, EGLN2, FCN2, SVEP1, SCUBE3, NRG3, ADAMTS16, MEGF10, OPTC, CCL15, FSTL1, NELL1, INSL3, LAMC3, BMP6, CCL3, CXCL13, COL18A1, CTSL, LTBP1, IGFBP2, RSPO1, GREM1, MUC5B, EGFLAM, BMP10, PDGFC, HMCN1, IL18, HTRA4, IMPG2, TNFSF15, SPON1, EYS, GH1, CLEC14A, COL7A1, MMP3, A2M, ADAM32
Column: 41467_2021_24009_MOESM4_ESM.xlsx-Supplementary_Data_11-Unnamed_2
Caption: cell-adjacent ECM microenvironment evolves during HGSC progression and upon treatment, we characterized all known **1**  Supplementary Data 1-29

Genes (1001): ANXA3, BMP7, VEGFC, C1QC, ADAMTS13, TNN, MMP13, LGI3, VWA3B, RSPO3, COL1A2, NPNT, GDF2, ADAM20, CTSV, CFC1, CCL28, PLXDC1, GDF1, FLG2, ADAM18, INHBC, VWA5B1, AREG, FGF1, CLEC3A, IL17D, WNT6, CCL3L3, TINAG, CTSD, REG3A, S100A7A, LAMB4, CFC1B, SFTPA1, COL21A1, CHAD, NELL2, OTOG, ASPN, CTSZ, SERPINB9, MMP15, EGLN2, NELL1, COL16A1, ITIH5, GDF7, P4HA1, AGT, MMP8, CBLN4, ANGPTL6, COL12A1, ISM1, ST14, CCN1, LAMA4, ANXA4, KITLG, ANXA8, ANXA2, REG4, GDF3, NID1, PCOLCE, PLXNC1, ADAM12, CCL11, ADAMTS7, KAZALD1, CELA2B, TIMP4, ELANE, ADAM32, CBLN2, CCL8, INHBE, SERPINB4, COL6A5, CST8, OIT3, WIF1, HBEGF, CLEC12A, S100A13, FGF19, VWF, HPX, ADAMTS20, LAMB1, TNFSF8, CCL1, IL17F, CSF1, EPGN, SERPINA12, MUCL1, CCL4L2, SDC4, CCL14, F13A1, SRGN, CNTF, IL7, COL9A1, COL3A1, CLEC4C, ANXA10, FGA, CCL25, SPOCK2, ANGPT4, LGALS13, RELN, LAMC3, SERPINA4, SEMA3D, COL4A4, LRG1, CST4, CX3CL1, IL18, HAPLN2, TNFSF12, GDF10, MUC7, ADAM22, CLEC2B, VWA5A, SDC1, SERPIND1, TSPEAR, PLXNA4, ZP4, ARTN, THBS3, COL2A1, TPO, PRELP, CSTL1, FGF5, IFNA14, MEGF10, CELA3A, IGFBP7, C1QTNF6, PRG2, S100Z, SEMA4A, TGM2, FBLN1, CRELD1, MATN1, AMBP, WNT10B, LAMA1, CCL23, PLAU, COL7A1, NTNG1, FST, VEGFB, LTBP2, CELA1, BMP4, BMP8B, IL38, SERPINB3, MMP20, HSPG2, PDGFD, C1QA, S100P, COL28A1, TGFB3, WNT3A, IL23A, SEMA5B, FAM20C, ELSPBP1, LOXL3, FGF3, VWC2, LTBP3, CLEC10A, CCL20, FBN3, A2M, SMOC1, LGALS3, LAMA2, CHRDL1, LTB, PLOD3, CXCL9, GDF6, COL6A6, VEGFA, VWA2, CPAMD8, SERPINB6, CXCL11, LGALSL, COL23A1, GLDN, EMILIN2, CSTB, CRLF3, TGFA, TGM5, TNFSF13B, SERPINI1, SERPINB1, KNG1, TLL1, CTSW, FN1, GPC4, EDA, CHRD, ADAM7, VWA3A, CSPG4, CCL17, MMRN1, PXDNL, ADAMTS14, CLEC5A, PODN, TNFSF15, IGFBP5, PGF, IL36G, IL4, IL22, COL14A1, XCL1, SDC2, ADAMTSL3, SLPI, ZFP91, RSPO1, POMZP3, TIMP1, SFRP4, CCL5, MMRN2, SERPINA9, CCL26, TGM4, C1QL1, ADAMTS4, FBN1, HPSE, MFAP4, IGF2, MUC5AC, ZP1, COL26A1, MMP26, PLXDC2, THBS4, MXRA5, TGM1, NID2, BDNF, SERPINB12, ANGPT2, EMILIN1, VWC2L, WNT3, SERPINI2, SLIT1, COL6A2, MSTN, TNFSF18, INSL5, COL9A2, PXDN, ADAMTS12, MMP11, COCH, CCL18, C1QTNF1, MMP7, CSF2, CCL7, MDK, LGI1, SPAM1, PLXNA2, OPTC, MGP, IL10, WNT16, P4HA3, CXCL3, TNFSF9, CTSF, IL25, CCN4, INSL3, NTNG2, REG1A, DSPP, IL34, ADAMTS17, COL11A1, LAMA3, CLEC6A, SEMA4G, FCN3, TLL2, CLEC4F, ADAM23, COL8A1, WNT5A, ADAMTSL4, MMP10, ITIH1, TNF, LOXL2, IBSP, IFNA13, ANXA9, OGFOD1, CCN5, CLEC4M, IL19, C1QL2, MFAP3, OPRPN, IGFBP2, HGF, PDGFB, CTSL, CHRDL2, WNT11, ADAMTS15, CCL24, IL16, CST1, SERPINA3, COLQ, VWA1, LEP, EPO, FGB, P4HA2, COL10A1, CCL27, WNT9B, EMID1, PODNL1, VWDE, BMP1, ADAMTS3, LGALS12, SEMA3E, IGFBP3, MST1, WNT7B, OGN, ADAM29, MMP14, SPARC, CLEC11A, CLEC4G, C1QL3, MUC15, CXCL10, IGSF10, TNFSF11, SERPING1, ADAMTS8, HRG, IL36B, TINAGL1, FGF7, MMP12, CCN2, TGM3, HYAL4, IMPG2, PRL, ECM2, SEMA4D, SEMA5A, ADAMTSL1, MEGF8, GDNF, ITIH6, SEMA6C, LMAN1, ADAM21, HMCN2, FSTL1, INHBB, CD109, CTSK, ADAM8, IL1A, GAS6, BSPH1, CLEC4A, COL19A1, LEFTY2, FRAS1, GDF5, CLEC7A, FCN1, BRINP2, MFAP1, CST9, FGF9, CLEC18A, C1QB, WFIKKN1, TGM6, SERPINA6, PLXNB3, VTN, PAPPA, SERPINB13, ADAM2, FGF16, CRISPLD1, MATN3, S100A11, ADAMTSL2, ECM1, ANXA13, GH2, SFTA2, FGL1, MASP2, MATN2, SERPINB2, CSPG5, CILP, S100A10, FGF4, AGRN, MUC22, PI3, SEMA6D, ADAM30, IL26, NTN4, SULF1, MFAP5, ANXA7, ANXA6, CXCL8, CCL21, SCUBE3, TNFSF13, CTSC, SERPINA11, NYX, FGF11, C1QTNF4, ADAMTS6, CCL4, CELA2A, SERPINA1, OVGP1, IGFBP1, SEMA3F, CXCL6, ADAM33, PLXNB2, ASTL, SHH, ANXA8L1, LTBP1, CCBE1, CSH2, IGF1, ITIH4, INTS14, IL17B, HRNR, CBLN1, FGF17, CST6, IL17C, SLIT3, TNFSF4, EREG, PDGFA, SEMA3B, ADAMTS10, IGFALS, ITLN1, WFIKKN2, EMILIN3, CST2, FGF21, GDF11, SEMA7A, LGALS9, BMP10, REG1B, CCL13, FGF22, SULF2, CXCL5, FREM3, CLEC17A, CTSE, SEMA4C, ZP2, CLC, PPBP, C17orf58, TECTA, SBSPON, HTRA4, LGALS4, PAMR1, ADAM11, COL11A2, AEBP1, FGF13, SCUBE1, LAMA5, CLEC4E, C1QTNF3, LAMB3, COL1A1, CLEC3B, DHH, SRPX, ADAMTS1, IFNA1, ANXA1, COLEC11, EGFL6, COLEC12, NDNF, HCFC1, SCUBE2, FGF23, CST3, COL8A2, PF4V1, RPTN, FGF6, CLCF1, COL15A1, S100B, CLEC14A, COL22A1, CST5, ADAM19, ZP3, BMP3, FGF12, VWA7, WNT9A, EMCN, NRG3, ABI3BP, RSPO2, FMOD, LAMC1, AMBN, F7, HHIP, NGF, IL36A, MBL2, S100A1, CCL16, ANGPTL2, SERPINC1, NTN1, NTN5, MUC4, MMP2, TIMP2, IL24, CXCL14, PCSK5, COL18A1, LMAN1L, PRG3, INSL6, HYAL1, LGALS7, IL6, TGFB1, PSPN, SERPINB8, SFTPB, NRG1, CXCL12, CTSB, INHBA, SFTPD, CRNN, ADAM28, TMPRSS15, SEMA3A, CCL15, FSTL3, CRIPTO, BGN, WNT7A, HCFC2, FAM20A, DPT, S100A4, PCSK6, IFNG, COL20A1, CTSG, C1QTNF9, ADAMTS19, IL2, P3H1, ANXA5, SPOCK1, KERA, IL1B, TGFBI, MUC5B, EYS, PDGFC, TNFSF10, LOX, THBS1, C1QTNF8, FBLN2, PAPLN, OMD, LTBP4, THSD4, LGI2, S100A7, MEGF6, CHADL, FGFBP3, ELFN2, GDF9, FBN2, SFRP2, IFNE, SPP1, MEPE, HTRA1, NRG4, CTHRC1, SRPX2, SMOC2, NRTN, WNT1, LGALS8, FBLN7, CLEC2D, SERPINB5, CPN2, INTS6L, COL17A1, MUC20, CRHBP, P3H2, SERPINF1, SEMA3C, CLEC19A, NTN3, SERPINE1, OGFOD2, TNR, ANGPTL4, GPC5, HMCN1, ITIH3, FGFBP2, CLEC1B, TECTB, MMP21, LAMB2, ADAMTS9, PRG4, INS, ANXA11, COL4A6, CSF3, CCL19, ELN, PTN, LGI4, SEMA6B, COL6A1, SFTPC, FAM20B, IL20, TNC, GH1, ACAN, EPYC, CST7, FGF10, SEMA4B, MMP24, ADAM15, MEP1B, MMP3, BGLAP, SFTPA2, HAPLN1, POSTN, CLEC1A, MUC13, WNT4, CDCP2, ADAMTS16, KCP, LGALS1, CILP2, DMP1, NTF4, MUC3A, TNFAIP6, MUC17, MUC12, CXCL13, ADAMTS5, A2ML1, FNDC7, HGFAC, LIF, IL37, SDC3, LGALS9C, SFRP1, ADAM10, EGFL8, CLEC18B, CSTA, COL13A1, MUC19, SPOCK3, SERPINA2, BMP6, IHH, IFNA8, AMH, ANGPT1, F13B, SPARCL1, IL15, PAPPA2, LGALS9B, FNDC1, CCL3, OSM, SERPINF2, SEMA6A, HPSE2, P3H3, GPC6, SERPINA10, CD209, S100A14, FNDC8, LOXL1, COL4A2, C1QTNF9B, WNT8B, WNT2, FRZB, PIK3IP1, IMPG1, PRSS12, MUC16, FGL2, WNT2B, LUM, PLXNA3, COL25A1, FGFBP1, C1QL4, COL4A3, FGF20, IFNK, WNT8A, S100A9, HABP2, ELFN1, ZPLD1, LGALS16, FCN2, XCL2, ANGPTL7, FGF18, WNT5B, FREM2, TIMP3, HYAL2, PRSS3, ANGPTL5, MASP1, MFAP2, S100A12, WNT10A, F10, FGG, SFRP5, BMPER, IGFBP4, FGF14, MMP9, IFNA6, MUC21, TCHH, TGFB2, BMP2, S100A5, HTRA3, GPC1, ADAM9, NODAL, IFNA5, CCN6, FGF2, FLG, EGLN1, EGFL7, IL5, CRELD2, SNED1, NTF3, RSPO4, PLOD2, PLXNA1, EFEMP2, SERPINB7, VIT, MMP25, CST9L, CTSS, GDF15, MEGF9, COLEC10, MEP1A, COL4A5, CLEC9A, COL6A3, PRSS1, REG3G, SERPINH1, CXCL1, INS-IGF2, C1QTNF5, OTOL1, LOXL4, P4HTM, CRISPLD2, C1QTNF2, CLEC2L, MMP17, BCAN, IFNA2, F12, LGALS2, MEGF11, IFNW1, GPC3, CBLN3, ANOS1, IL13, NRG2, IGFBP6, SERPINE3, BMP15, BMP8A, HAPLN3, PF4, CTSO, KY, CCL2, ITLN2, HAPLN4, ISM2, CLEC2A, SVEP1, COL27A1, MUC2, VEGFD, BTC, MMP16, CRLF1, CTSA, COL4A1, VWCE, BMP5, ADAMTS18, CLEC18C, LAMC2, CCL22, SERPINB10, CLEC12B, EGLN3, C1QTNF7, TSKU, LTA, S100A8, PCOLCE2, ITIH2, NGLY1, IL11, SERPINA5, GREM1, S100A3, TNXB, S100A2, FLT3LG, EGF, PRSS2, GPC2, ANGPTL1, IFNB1, COMP, THPO, MMP23B, FBLN5, IL36RN, COL5A3, MATN4, SERPINE2, CELA3B, F2, DMBT1, MMP27, ADIPOQ, IL1RN, LGALS14, TNFSF14, MUC1, PARM1, ADAM17, NCAN, CTF1, SEMA3G, MFGE8, COL24A1, EGFLAM, FGF8, HYAL3, EFEMP1, ADAMTS2, IL12B, TGM7, BRINP3, SLIT2, PLOD1, ADAMTSL5, PLXNB1, IL12A, PLXND1, INHA, LEFTY1, MUC6, DCN, PLAT, HMSD, THBS2, COL5A1, EDIL3, MMP28, SEMA4F, CLEC4D, MMP19, FREM1, SPON1, LPA, S100A6, S100A16, COL9A3, PZP, ESM1, PLG, CST11, SPON2, FASLG, CRIM1, TCHHL1, EBI3, CXCL2, VCAN, MMP1, COL5A2, CTSH, VWA5B2, IGFBPL1, ADAMDEC1
Column: 41467_2021_24009_MOESM4_ESM.xlsx-Supplementary_Data_12-Unnamed_2
Caption: cell-adjacent ECM microenvironment evolves during HGSC progression and upon treatment, we characterized all known **1**  Supplementary Data 1-29

Paper: PMC8222388 (part 2 of 6)
